Source: Rummagene, which extracts columns of genes from supplementary tables. Genes are given as human symbols even where the study used another organism, and not in the table's order.

Genes (6): TRPV1, TRPV2, TRPV3, TRPV4, TRPV5, TRPV6
Column: biomolecules-14-00292.nxml-Table_1-Channels; biomolecules-14-00292.nxml-Table_2-Channels

Paper: PMC10968226
